Paper: PMC8245234
Gene lists read by software from the paper's tables and supplementary files (Rummagene). Names were converted to human gene symbols, whatever the organism studied; row order is not kept.

Column: 5510111.f1.docx-5-
Caption: The file of Supplementary Materials  Click here for additional data file
Genes (6): SYK, LPCAT1, CHST3, BCL2L1, XYLT2, ARNT
